Source: Rummagene, which extracts columns of genes from supplementary tables. Genes are given as human symbols even where the study used another organism, and not in the table's order.

Genes (30): CLDN4, SAT1, MTHFR, DICER1, KRT8, CEBPB, RASSF1, JUN, PTF1A, CHKA, FLNB, RELA, HBEGF, CCL2, CXCL1, ATF4, CTNNA1, CDH1, ANGPT1, GADD45A, FOXA2, ACTB, THBS1, KRT18, MCL1, GDF15, PRDM16, CDKN1A, HSPB1, SBDS
Column: 13578_2022_819_MOESM3_ESM.docx-0-id; 13578_2022_819_MOESM2_ESM.docx-0-Gene
Caption: First, we retrieved the AP-related gene expression microarray dataset GSE1210**3**  Additional file 3: Table S3. Expression data of the 32 genes in control and acute pancreatitis samples of the GSE121038 dataset

Paper: PMC9208186
